Source: Rummagene, which extracts columns of genes from supplementary tables. Genes are given as human symbols even where the study used another organism, and not in the table's order.

Genes (20): ZNF804A, SLIT2, DNAH7, QDPR, PI4K2B, CAPN1, LDB2, LASP1, LGI2, ADGRA3, MSTN, RAPH1, GULP1, SEPSECS, PCDH7, CAST, IGF1R, ABI2, PPARGC1A, FAM184B
Column: animals-14-02441.nxml-Table_1-Gene_Symbol

Paper: PMC11350750
